Paper: PMC8261504 (part 155 of 183)
Source: Rummagene, which extracts columns of genes from supplementary tables. Genes are given as human symbols even where the study used another organism, and not in the table's order.

Column: ADVS-8-2101458-s006.xlsx-S_Table_8_1_TCGA-Unnamed_331
Caption: Supporting Table 8.1  Click here for additional data file
Genes (295): ABCA3, ACLY, ACTA2, ACTL6A, ACTR1A, AGPAT3, AHCY, AKAP5, ALDH3A1, ALDH7A1, AOAH, APEX1, ARB2A, ARHGAP25, ARHGAP27, ARHGAP45, ARK2N, ARMC8, ARSA, ART1, ATAD2, ATP6V1A, AURKA, B3GNT5, BCL6, BDNF, BDP1, BMP7, BPGM, BUB1, C17orf58, C22orf39, C5orf22, CA10, CACNB3, CAPN15, CARNMT1, CCDC50, CCDC91, CCNC, CCR10, CCT8, CD47, CD79B, CDC123, CDC25A, CDK14, CEL, CFAP300, CFAP47, CFL2, CHMP1A, CHN2, CHP2, CIMAP1B, CIP2A, CKAP5, CLBA1, CLCA4, CLEC16A, CLEC19A, CLIC5, CNOT9, COA7, COL6A2, CPT1A, CTNS, CYBA, CYP2D6, CYP4B1, DBP, DCUN1D3, DNAJC3, DOK6, DPF2, DYRK3, EDRF1, EFCAB6, EHD1, EIF2AK2, EIF5AL1, EME1, EPB41L5, EPS8L1, F11R, FARS2, FAS, FAXC, FBXO42, FEM1B, FGB, FGD4, FNBP1, FNTA, FOSL1, FRMD6, FSCN1, GABRA4, GCA, GCKR, GGPS1, GLIS2, GLRX2, GNB2, GOLIM4, GPRASP1, GTF2I, H3-3B, H3C6, HAGHL, HEBP2, HECTD4, HIPK2, HLA-DRB4, HNRNPDL, HOATZ, HS6ST2, HSDL2, HTRA2, IAPP, IFI30, IFNA6, IGBP1, IGF1, IGSF3, IGSF6, IL22RA1, INPP5A, IQSEC1, IRAK1, ISG20L2, ITGA2B, ITGB1, JAG2, JOSD1, JPH1, KAT2B, KATNIP, KCNK13, KIAA0930, KIF11, KIF15, KLK10, KLK11, LARP6, LDAF1, LEFTY1, LETMD1, LIMCH1, LRRTM2, MADD, MATN2, MBNL1, MBTPS2, MEF2C, MEF2D, MIA2, MICALL2, MLYCD, MMP16, MOBP, MRE11, MRPL34, MTERF2, MTX2, MYB, MYO10, NAAA, NAMPT, NANS, NCK2, NECTIN4, NEIL1, NEK2, NEK4, NFE2L2, NIFK, NKD2, NLN, NONO, NPL, NUP85, OR10A7, OR2G3, ORC3, ORM1, OXSR1, PALM2AKAP2, PAX7, PCF11, PCGF5, PCOLCE, PDLIM7, PHF23, PLCD3, PLCXD3, PLET1, PLK1, PNN, POLR3E, PPIF, PRDX4, PREX2, PRKAR2B, PRKCZ, PRODH, PRRX2, PSMD1, PTPRN, QRSL1, RACGAP1, RANBP2, RBBP6, RCN2, REG1A, RETSAT, RGS4, RHOQ, RNASE1, ROBO1, RPS18, RPS19BP1, RPSA, RTN1, RUNX1, RUVBL1, RYR1, S100A13, SCIN, SCUBE1, SERF1A, SERPINI1, SKIC3, SLAMF8, SLC1A1, SLC25A1, SLC2A5, SLC30A5, SLC35B1, SLC9A2, SLC9A3, SMAD7, SMIM15, SNAP23, SNRNP48, SNRNP70, SNX10, SOBP, SOX4, SPINT2, SPTBN2, SREBF2, SRP72, SSX3, STAC2, STAG1, STK17A, STRN4, STXBP6, SUMF2, TACSTD2, TCF21, TCFL5, TECPR1, TECR, TET2, TFDP2, TGFB1I1, THBS1, THTPA, TIMM13, TIPE3, TNFAIP2, TNFRSF1A, TOP1, TREX2, TRIB1, TRPC4, UCN, UFSP2, UPF3B, VEGFB, VPS54, WBP11, WDHD1, WIZ, XRCC6, YARS1, YWHAG, ZBTB43, ZBTB46, ZCCHC10, ZMYND8, ZNF302, ZNF362

Column: ADVS-8-2101458-s006.xlsx-S_Table_8_1_TCGA-Unnamed_332
Caption: Supporting Table 8.1  Click here for additional data file
Genes (303): ABCD1, ABLIM3, ADIRF, AGPAT4, AKR1C2, AKR1C3, ALDOA, ALMS1, ANO3, ANXA6, ARF1, ARHGEF40, ARL13B, ARRDC3, ASCC3, ASCL3, ASGR1, ATAD3B, ATE1, ATG9B, ATP13A2, ATP5PD, ATP6V0D1, AURKA, BAALC, BABAM2, BCHE, BCL11B, BORCS8, BPY2, CAD, CALML3, CALML4, CASP4, CCT4, CD276, CD81, CDK1, CDYL, CENPA, CERS3, CES2, CHAT, CHRAC1, CKLF, CLEC1A, CLEC2B, CMBL, COL18A1, COL21A1, CORIN, CSF1, CSMD3, CSNK2A2, CST3, CXCL1, CXCL14, CXCL3, CYP1B1, DCAF4, DCN, DENND11, DGKD, DHX29, DIS3L2, DNAJC22, DNMT3B, DNPH1, DOCK5, DPH2, DUS4L, DUSP3, EDARADD, EDN3, EFNA1, EGLN3, EGR4, EIF2B4, EIF4E3, EPHX2, EZH2, FAAP24, FANK1, FARP2, FBXL5, FCER1G, FGFR2, FIGNL1, FLRT2, FMOD, FTL, FZD6, G6PC1, GABRA2, GCLC, GGCX, GJB3, GLRX2, GLT8D1, GM2A, GNB3, GNB4, GOLGA1, GP5, GPD1L, GPD2, GPR12, GRSF1, GSTT1, GTF2H5, H4C11, H4C16, HADHA, HAGHL, HAUS4, HEG1, HJURP, HMBOX1, HMGB1, HOXB8, HTRA2, IDH2, IFITM1, IFNA7, IFNGR1, IL34, IRF2BPL, ITGB7, KIAA0319L, KIAA1143, KIF11, KIF20B, KIF2A, KITLG, KLK3, LAMC3, LIAS, LIMA1, LIN7C, LRRIQ4, LSM3, LTBP2, LZTFL1, MAFB, MAP2, MAP2K1, MAPKAPK2, MARVELD3, MBIP, MED13L, MED24, METTL13, MIDN, MIS18A, MMP17, MNAT1, MPHOSPH9, MRFAP1L1, MRPL13, MRPL24, MSN, MTERF3, MUC16, MYADM, MYBPC3, MYO5C, NAGLU, NARS1, NCAPD2, NCAPG2, NDST1, NDUFA7, NDUFAF7, NEDD9, NFKBIB, NHP2, NKX3-1, NOP58, NOS1AP, NPM1, NTN1, NUDT5, OR14A16, OR2G2, OR51B5, OSGEPL1, PAFAH1B3, PAX6, PCDH20, PCMT1, PDK2, PEG3, PHF1, PLAT, PLEKHB2, PNN, POLR1H, POLR2C, POMGNT1, POSTN, PPIP5K1, PPT1, PRC1, PRKDC, PRKG1, PROM1, PRPF4, PRPF6, PRR4, PSMD2, PTCD3, PTGER4, PTGFRN, PTMA, PTOV1, PTPRF, PTPRK, PTTG2, PUM1, RAB3GAP2, RAD23B, RAF1, RALBP1, RAMP2, RBBP6, RBMS2, RBSN, RELB, RFX3, RLIG1, RORC, RPL19, RPS19, RPS9, RRM2, RSF1, RUFY3, RUNX3, RYR1, SC5D, SELENOK, SERINC3, SERPINE1, SFPQ, SLC16A1, SLC25A30, SLC36A1, SLC38A4, SLC44A1, SLC6A8, SLC9A3, SMG7, SMIM19, SOCS3, SPRR1A, SRF, SRSF1, SRSF11, STAT5A, STOM, STXBP6, SUN1, SYNM, TAF9B, TAOK2, TARS1, TBC1D2, TCEAL3, TIMM44, TLR4, TMEM120A, TMEM184B, TMEM215, TOR1AIP2, TPK1, TRAK1, TRNP1, TTLL5, TWF2, UBALD2, UBE2I, UBE2J1, UMPS, USP48, USP6NL, VEGFC, VMA21, VWA5A, WAC, WAPL, WBP2, WDR48, WHAMM, WIF1, YTHDF3, ZBTB16, ZBTB18, ZDHHC23, ZFP90, ZNF296, ZNF30, ZNF587, ZNF708

Column: ADVS-8-2101458-s006.xlsx-S_Table_8_1_TCGA-Unnamed_333
Caption: Supporting Table 8.1  Click here for additional data file
Genes (297): ABCA8, ABHD17C, ABI3, ACSL4, ACYP1, ADCYAP1, AGPAT2, AGPS, AHCYL1, ALDOB, ALKBH6, ALPK1, AMD1, ANGPTL4, ANXA7, AP3B1, AQP11, AQP5, ARHGDIB, ARID4A, ARL4C, ASPM, ATIC, ATL2, ATP2C1, ATP5ME, ATXN10, BECN1, BIRC3, BMP5, BRCA1, BRI3BP, C1orf216, C2CD2, CACNA2D2, CALD1, CALU, CAPZB, CBFA2T3, CCNA2, CCNB1IP1, CCNG2, CD160, CD59, CD84, CDC123, CDH2, CDH3, CDK17, CDK5RAP3, CDV3, CENPK, CFTR, CHIA, CHPT1, CHRNA3, CHTF18, CIITA, CILK1, CKAP4, CLEC1B, CNOT8, COASY, COMMD4, CPLX2, CTAGE9, CTSS, CYTH3, D2HGDH, DAAM1, DAGLB, DAPP1, DCAF12L1, DCTN3, DDX1, DDX23, DDX60, DHX30, DMAC2L, DNAJB8, DNAJC13, DNAJC2, DPH5, DST, ECI2, EEF1B2, EIF4A1, EIF4E2, EIF5B, ELOA, ELOVL5, ENTPD4, EPHA8, ESYT1, ETFA, ETFB, FAAP20, FAM168A, FAM89A, FANCA, FBXO7, FCER1G, FERRY3, FMO5, FMR1, FN1, FOLR1, FOXN2, FRS2, GALT, GAS7, GCLC, GINS1, GJB3, GLIS2, GLIS3, GNG12, GNG3, GOSR2, GPHRB, GPR15LG, GPX4, GREM1, GRIN2A, GRK5, GRWD1, GYPC, H2AC25, HFM1, HNRNPF, HSP90AB1, HSPA1A, HSPA1B, IDH3B, IFFO1, IFNA8, IKZF1, INPP5A, INTS9, IRF9, KCNK1, KDM4C, KIF18A, KIF22, KIF4A, KLF10, KLHL2, KLHL35, KMT2A, LAIR1, LAMC1, LAPTM4B, LASP1, LILRB2, LIPA, LMO2, LPL, LRRC8A, LYSET, MAN1A2, MAX, MBP, MEF2A, METTL13, MLLT10, MLPH, MMP12, MMP19, MOB1A, MPL, MRPL36, MRPS2, MT1HL1, MXD1, MYH11, MYL10, MYO5A, NABP1, NASP, NAV2, NCOA3, NDUFA11, NDUFC1, NEDD1, NKX2-2, NOL7, NPC1, NPHS2, NUDT21, NUP50, NXN, NXT1, OBI1, OPN3, OR10AG1, OR10G2, OR2C3, OS9, OVOL1, PARP4, PCOLCE, PCP4, PEX19, PEX5L, PIK3CD, PIK3R1, PKP1, PLA2G10, PLEKHM1, PLK2, PPFIBP1, PPP1R12A, PPP1R14A, PRKCI, PRKG2, PROM1, PROP1, PRXL2B, PSMD3, PTPN11, PTPN22, PTPRK, PTTG1, PXDN, RABGAP1, RABGAP1L, RAD51, RDH16, REEP1, RETN, REX1BD, RIOK3, RLIM, RNF6, RPL8, RPS20, RRP12, RSBN1, SAA1, SEC24C, SELENON, SERTAD4, SET, SF1, SFPQ, SGSM3, SHANK1, SLC12A3, SLC25A40, SLC35F2, SLC39A10, SLC7A2, SLC7A5, SLC9A5, SLCO2A1, SMO, SNRNP27, SNRNP48, SNX22, SOAT2, SPATA32, SPMIP5, SRGAP2, SRGN, SRSF2, SRSF8, ST6GALNAC2, STK17B, STOM, SUCLG1, SUMO3, SUSD5, SYBU, TACC2, TCEAL5, TEC, TESMIN, TIMM8B, TM9SF3, TMEM106C, TMPRSS4, TOMM5, TPP1, TUBA1A, TXNL4A, UBAP1, UQCRC1, VCPIP1, VWC2, WDHD1, WDR45, WDR77, ZNF354A, ZNF493, ZNF525, ZNF551, ZNHIT3

Column: ADVS-8-2101458-s006.xlsx-S_Table_8_1_TCGA-Unnamed_334
Caption: Supporting Table 8.1  Click here for additional data file
Genes (290): ABCA7, ABHD11, ABTB2, ACAD8, ACOT13, ADAMTS1, ADCY1, ADGRL1, ADH1C, ADORA2B, ALOX12B, ANKRD13C, AP1G2, AQP6, ARHGAP39, ARHGAP45, ARID5B, ARL13B, ARPC5, ARV1, ASB8, ATP12A, ATP2B1, ATXN2, BAAT, BATF2, BCAR3, BCL2L13, BCORL1, BEX3, BTD, BUB1, C11orf71, C18orf54, C2CD2, C3orf52, CA12, CACNG4, CAMK1, CASP9, CCDC77, CCL21, CCN2, CCNO, CD2BP2, CD47, CDS1, CELSR1, CENATAC, CENPA, CENPE, CEP350, CFAP43, CIB2, CLEC14A, CLEC2A, CMAS, COBLL1, COQ9, CPXM1, CSNK2B, CTTNBP2, CUL4A, CYB5B, CYGB, DCAF10, DCUN1D1, DDX19A, DENND6B, DGUOK, DHRS9, DIP2A, DNAJB4, DNAJC13, DNALI1, DRD4, DST, DTYMK, DUSP7, EID1, EIF2AK3, EIF2B5, EIF3B, ELFN2, ENO2, ESCO2, ETF1, FAHD2A, FANCD2, FANCF, FASLG, FBXO3, FH, FLRT3, FXYD5, GAL, GAS7, GFI1B, GLUD2, GNG4, GPC1, GPER1, GPR162, GRIN2A, GSN, GSTA4, GTF2F2, HBD, HMGB2, HNF1B, HNRNPA3, HNRNPF, HOOK2, HR, ID1, IFI16, IFNA10, IL4, INHBC, INTS12, ITIH5, JADE1, JAG1, JPT1, KIFC2, KIRREL1, KIT, KLHL14, KLHL5, KRAS, KRI1, LAMP1, LILRB1, LPAR2, LPP, LSP1, LSR, LY6H, LYPD1, MACROD2, MANBA, MAP3K13, MAPK1, MBP, MCAM, MCF2L, MCL1, MEF2C, MELK, METTL13, MFAP1, MFSD11, MID2, MIS12, MMP2, MS4A4A, MSLN, MT1A, MT1M, MUC1, MYO6, NCK1, NDUFB6, NEDD9, NFKB2, NME5, NPAS2, NPHP3, NPR3, NR3C1, NR4A3, NUDCD1, OR10H3, OR4C6, OR5J2, OR5V1, ORC1, OSBPL2, OSBPL5, OTOP3, PALLD, PARP14, PHACTR1, PHLDB1, PIGT, PLCB1, PLPP1, PMF1, PNRC1, POLD1, POLD4, POLR2I, PPDPF, PPP1R14A, PPP2R5E, PPT2, PRDM1, PRG3, PRKCB, PRMT2, PRRC2B, PRUNE2, PSMD4, PSMD6, PTGS1, PTS, RAB12, RAB2A, RAC2, RAD18, RAD21, RANGAP1, RAPGEF5, RASGRP2, RASGRP4, RBKS, RCAN3, RGL1, RGMB, RLN1, RNMT, ROMO1, RPAIN, RPL23, RPL23A, RPL3, RPS21, RPS6KA4, RPS6KA6, RTP4, RUVBL2, RXYLT1, RYBP, SAP30, SAR1B, SATB1, SCARA3, SCOC, SCP2, SCUBE2, SERPINE1, SHMT1, SIRT5, SKP2, SLC11A1, SLC25A29, SLC38A2, SLC4A11, SLFN12, SOCS3, SPP2, SRSF4, SST, ST6GALNAC3, ST8SIA1, STAT4, SV2B, SYNCRIP, SYNGR2, TEDC2, TIFAB, TLE3, TLR1, TMEM158, TNNI3, TOM1L1, TPO, TRIM37, TSN, TUBB6, TYMS, UBA52, UBN1, UGGT2, USP42, VPS4B, VWC2L, WASF1, WDR1, WTAP, ZFAND6, ZNF146, ZNF184, ZNF296, ZNF398, ZNF473, ZNF574, ZNF616, ZNF775, ZZEF1

Column: ADVS-8-2101458-s006.xlsx-S_Table_8_1_TCGA-Unnamed_335
Caption: Supporting Table 8.1  Click here for additional data file
Genes (296): ACAA2, ACADSB, ACTR2, ACVR1, ADA, ADAR, ADARB2, ADH1C, ADORA2A, AFG2B, AGPS, AIPL1, AKT1, AKT3, ALDH6A1, ANKRA2, APLP2, APTX, ARC, ARMC6, ASMTL, ATP11A, ATP1A2, ATP2B2, AVPI1, BAHCC1, BARD1, BCKDHA, BEX4, BIRC5, BMI1, BRCC3, CA2, CASP1, CCDC59, CCN4, CCNB1, CD36, CDC6, CDK7, CENPA, CENPM, CENPQ, CEP43, CHD7, CIRBP, CLCN3, CLEC2B, CLIC6, CNEP1R1, COL12A1, CPE, CRISPLD2, CTTN, CYFIP2, DBI, DENND5A, DGAT2, DHRS7, DIPK2A, DKK2, DPM2, DPT, DRGX, DSC3, DSCAM, E2F7, ECEL1, EDC3, EEIG1, EFCAB3, EFEMP2, ELF5, EPOR, EPS8L2, ESCO1, ETV4, FAM120A, FAM171A1, FBXO28, FER1L5, FERMT2, FEZ1, FIBP, FICD, FLVCR1, FSCN1, FUBP1, FZD10, FZD2, GALNT11, GDAP1, GIMAP4, GJA3, GNG5, GOLPH3L, GOLT1B, GORASP2, GPR4, GRAMD2B, GRIK4, H2AC12, HACD1, HACD4, HDAC10, HDAC11, HDAC2, HECTD4, HEPH, HIVEP2, HLA-DMA, HSP90AA1, HSPB7, IFI44, IFNA14, IL7R, ILK, IP6K1, IRX5, KAT2B, KCND2, KDELR2, LAPTM5, LMTK3, LRP1, LRRC1, LSM5, LTAP1, LTBP1, MAGEA3, MAGED2, MAN1A1, MAN1A2, MAPK3, MASP1, MAT2A, MCM4, MEGF11, MKNK1, MMP20, MORN2, MPHOSPH9, MRPL11, MRPS12, MTX2, MYL12B, MYL9, NAA20, NAA38, NCK2, NCR1, NDUFS2, NEIL1, NET1, NHERF2, NMT1, NMU, NNAT, NOL8, NRIP3, NSUN7, NUP88, OR2B2, OR2T29, PACRGL, PAM16, PAQR4, PCBP2, PDGFA, PEMT, PFAS, PGM5, PHYH, PIMREG, PKN2, PLPP3, PMS2, PNPLA2, POLE2, PRKAR1B, PROM1, PSG3, PSMD5, PSMF1, PSTPIP2, PTP4A3, PTPN11, PTPN22, PTPN6, RAB15, RAB3B, RAG1, RASGRP2, RBP7, RIC3, RLIG1, RNPEPL1, RPL11, RPL24, RPL5, RPS23, RSBN1, S100A4, S100A6, S100A8, SALL1, SATB1, SAXO6, SC5D, SCAMP3, SCO1, SELENOT, SEMA4D, SERINC3, SERTAD3, SFN, SGO2, SGTA, SHC1, SIGLEC1, SLC12A1, SLC25A40, SLC25A53, SLC2A1, SLC38A6, SLC40A1, SLC6A17, SLC7A1, SLC7A8, SLIT2, SMARCE1, SMIM20, SNTB2, SNW1, SNX3, SOX7, SP110, SPATS2L, SPHK1, SPINK2, SPINT2, SREBF1, SRSF1, SSTR1, STAR, STK3, STPG4, STX6, TAF6, TCAF1, TCF12, TEFM, THUMPD1, TIMM8B, TLX3, TMBIM6, TMEFF2, TMEM183A, TMT1A, TNFAIP8, TP53I11, TPBG, TPM4, TRAF5, TRAK2, TRAM2, TRAPPC10, TROAP, TRPM3, TSLP, TTC39B, TTF2, TUFT1, TWIST2, TYW1, UBE2O, UBE2S, UPF3A, URB1, USH1C, USP8, VAT1, VPS11, WDR73, WFIKKN1, XK, XRCC4, ZC3H13, ZFHX2, ZFTRAF1, ZKSCAN4, ZNF250, ZNF395, ZNF408, ZNF468, ZSCAN20

Column: ADVS-8-2101458-s006.xlsx-S_Table_8_1_TCGA-Unnamed_336
Caption: Supporting Table 8.1  Click here for additional data file
Genes (288): ABAT, ABCB6, ACACB, ACOT9, ACY1, ADGRG3, ADSS2, AFF1, AGMAT, AHNAK, ALDH9A1, ALOXE3, AP1S3, APEX1, AQP3, ARHGEF10, ARPC5, ATP2C1, BFSP1, BHLHE40, C12orf56, C1orf174, C3AR1, CALB2, CAVIN3, CBLN1, CBLN2, CCDC69, CCN2, CDC20, CDH1, CEACAM1, CENPM, CHCHD7, CHD1L, CHML, CLEC2D, CLIC6, COG5, COPS2, CORO2A, CSHL1, CTPS2, CTSB, CTSK, CYP24A1, DDIT3, DDR1, DERA, DERL2, DEXI, DNAH9, DNM1, DPPA4, DPYSL4, DUS3L, DYNLT2, DZIP1, ECT2, EEF1D, EFEMP1, EFEMP2, EFNA1, ELMO3, ENTPD3, EPHA4, ERI2, EWSR1, EXTL2, F11R, FABP4, FABP5, FADS1, FAM162A, FAM181B, FAM3B, FBLN7, FBXL20, FBXL5, FCER1A, FGF16, FGF8, FOSL2, FZD4, GAS2L1, GATD3, GBP3, GEMIN8, GHRL, GJB3, GJC1, GNG12, GNG7, GP1BB, GPR153, GPR21, GUSB, H2AZ1, H3C1, H4C2, HBA2, HDAC1, HDAC7, HHIP, HMGB3, HMGCS1, HSP90B1, HSPA1B, HSPG2, IBTK, IFNA16, IL12RB1, INTS13, IQGAP2, IRF4, KAT6B, KCNK17, KCNMB4, KDM7A, KDR, L3MBTL3, LARGE2, LBR, LEAP2, LEKR1, LMOD3, LRPAP1, LRRC75A, LRRK1, LTF, LYPD2, MAGOHB, MARK1, MASP2, MCM4, MED6, MFSD11, MLLT11, MMP21, MSX2, MYC, NAA50, NARS1, NDUFAB1, NFIA, NHERF4, NHLH1, NID1, NID2, NMT1, NOP58, NUCLEOLIN, NUP155, NUP160, NUP37, NXF1, OR10G3, OR1A1, P2RY1, P2RY14, PACC1, PFN2, PI4KB, PIGV, PLAA, PLAC8, PLD1, PLD3, PLEK2, PLOD2, PNISR, PNO1, PNOC, POLE2, POPDC3, PPID, PPIF, PPL, PPOX, PPWD1, PROM1, PRTG, PRXL2C, PSAT1, PSMD7, PTCHD1, PTGFR, PTPN1, PXMP2, QTMAN, RAB12, RABGAP1L, RALGPS1, RAPGEF2, RB1, REEP5, RHOF, RNF141, RPA2, RPL18, RPS19, RPS2, RPS24, RRAS, RRM2, RSPO1, RYBP, SAMM50, SCP2, SEC62, SEL1L3, SEMA7A, SERPINF1, SERTAD2, SF3B5, SHD, SKP1, SKP2, SLC12A2, SLC16A11, SLC1A2, SLC30A4, SLC44A2, SLC45A3, SLCO3A1, SNAI2, SNCB, SNX32, SPDEF, SPTB, SPTSSB, SREK1, SSTR2, ST3GAL1, STAM2, STARD8, STAT5A, STIL, STX17, SYNCRIP, TACC2, TADA2B, TAF1D, TCIRG1, TFDP2, TGIF1, TIE1, TMBIM6, TMED3, TMED8, TMEM177, TMEM47, TMLHE, TNFRSF9, TNP1, TOMM70, TOP2A, TP53, TPO, TRAK1, TRPV4, TSC22D3, TTC1, TTLL4, TUBA3C, TYROBP, UBE2T, UBE2V2, UCP1, UMPS, USP18, VEGFA, VNN1, VPS26A, WDR4, WFIKKN2, WWTR1, XCL1, XCR1, XIAP, YAP1, ZMYND19, ZNF12, ZNF160, ZNF552, ZNF594, ZNF626, ZNF74

Column: ADVS-8-2101458-s006.xlsx-S_Table_8_1_TCGA-Unnamed_337
Caption: Supporting Table 8.1  Click here for additional data file
Genes (289): AATF, ABCB8, ACAA2, ACACB, ACAD8, ACO2, ACOX2, ACVR2B, ADAM19, ADI1, AGO1, AHSA1, AK4, AMPD3, ANXA11, AP1AR, APOL6, APPBP2, ARHGAP22, ARHGAP45, ARIH1, ATP5MG, ATP6V0A1, ATP6V0E1, BASP1, BCCIP, BCLAF1, BCR, BFAR, BLK, BMAL1, BMP6, BPTF, BRD8, C1R, C8orf34, CA5B, CA9, CALR, CAV1, CD55, CDC25A, CDCA8, CDKN3, CDR2, CDS2, CDT1, CEBPB, CENPA, CENPO, CEP15, CERK, CGNL1, CHST15, CIDEC, CLEC2L, CLIP4, COCH, COG2, COL1A1, COL3A1, CRISPLD1, CRLF2, CRYZ, CXCL2, DAG1, DDAH1, DDX20, DKK3, DMD, DOCK2, DSCAM, DUSP4, EFR3B, EHD2, EHF, ELL2, ELOVL4, ENC1, EOLA2, EP300, EPB41, EREG, EXOSC3, FAM216A, FGD6, FGFBP1, FOXA2, FOXD3, FUS, FXN, FZD4, GABPB1, GABRA4, GAGE2C, GDF15, GEMIN4, GJA1, GM2A, GMCL1, GNG10, GPC4, GPRC5B, GRK5, GSX1, GTF2B, H2AC25, HCRTR1, HDAC2, HIRIP3, HMGN4, HNRNPC, HP, HSP90AA1, HTT, HYCC1, IER3, IFNA17, IFT140, IL18, IL1R1, IL2RA, INSL3, IP6K1, IRAK1BP1, ISG20, ITGA5, ITPA, IVL, JAK1, JUN, JUNB, KCNMA1, KCNQ1, KCTD14, KIF1C, KLF10, KPNA2, KPNB1, KREMEN1, KRTAP2-2, LEPROTL1, LHX5, LINGO1, LPIN1, LSS, LYPD6B, MAB21L2, MAD2L1, MAFK, MAL, MAP1S, MAP2K4, MAPK14, MARVELD1, MDM2, MED30, MED8, MFAP3L, MINK1, MLLT11, MMP15, MMP23B, MREG, MSH2, MSL2, MTSS1, MYCBP, MYG1, NASP, NDUFS1, NEK7, NFIX, NKIRAS1, NOAZFP, NPAT, NPC2, NR2C2, NRDC, NRIP1, NRXN1, NUP160, NUP62, OR10H2, OR1D4, OR4C13, PCGF5, PEF1, PELI2, PFKFB3, PFKP, PLA2G3, PLEKHA3, PLOD2, PLOD3, PLPP3, POLR3A, POLR3F, PPARG, PPFIBP2, PPIB, PPIL2, PPOX, PPP2R2D, PPP2R5A, PRAM1, PRG2, PROC, PRSS3, PSG6, PSMD8, PTEN, PTGER4, PTX3, PUM1, PUS7, QPCT, RAB3D, RAB40B, RAD50, RAD51AP1, RAG2, RAI14, RASIP1, REXO1, RFESD, RFX2, RIF1, RNASE4, RNF26, RNF44, RPA3, RPS25, RUNX1T1, SCARA3, SEC63, SEMA3D, SERPINH1, SF3B4, SH3BP4, SHISA2, SIRT1, SKA2, SLC12A4, SLC16A6, SLC1A5, SLC35E3, SLC4A3, SLC7A7, SLCO4A1, SLMAP, SNAPIN, SNTA1, SPARC, SPATS2, SPP1, SSBP2, SSR4, SSTR3, ST3GAL5, STEAP3, TACR2, TAOK3, TBC1D9, TBCB, TCF12, TESK2, TFE3, TFRC, TGIF1, TGS1, TIMM8B, TMEM81, TNFRSF1A, TRAM2, TRIP13, TRIP6, TSPOAP1, TTC8, TUBD1, TUSC2, UBE2G2, UCP2, WASHC5, WIF1, ZDHHC18, ZHX2, ZNF23, ZNF706

Column: ADVS-8-2101458-s006.xlsx-S_Table_8_1_TCGA-Unnamed_338
Caption: Supporting Table 8.1  Click here for additional data file
Genes (295): ACAN, ACTR6, ADAM30, ADM, ADPRHL1, AKR1B10, AKR1C1, ALDH7A1, ALDH9A1, ANGPTL2, ANKRD27, ANLN, AP3M1, ARHGEF3, ASRGL1, ATP5F1C, ATXN7L3B, AVPI1, BAG6, BEX1, BEX5, BHLHE23, BID, BLOC1S1, C5orf47, CACYBP, CALCR, CAPN5, CCN2, CCNF, CCNT1, CD14, CD1B, CD28, CD69, CD82, CDC25B, CDH3, CDK6, CENPF, CENPU, CFAP53, CKAP5, CLEC3A, COL5A2, COL8A1, CPEB3, CPM, CSF2RB, CSTA, CSTF3, CTDSP1, CYP2U1, DBT, DCAF7, DCBLD2, DCK, DCUN1D5, DCXR, DDX10, DEGS1, DGCR6L, DIP2A, DNAJC6, DOC2B, DRAM1, DRAM2, DTL, DUSP4, DVL1, DYNC1H1, EGFR, EGR2, EIF5, EPHA2, ESCO1, ESRRG, FADS2, FAM107A, FARSA, FGF3, FKBP4, FLOT1, FLRT2, FOS, FSTL1, FUS, FZD5, GATA6, GFI1, GFPT1, GFRA1, GINS2, GLYR1, GMDS, GNAI1, GNG11, GPAM, GRAMD1B, H2BC18, HEXB, HMMR, HPF1, HPGD, IARS1, ID2, IDS, IFNA21, IFT81, IKZF1, IL1A, JMJD1C, KCNJ2, KDM5B, KIF12, KIF2C, KLF11, KLF16, KLHL15, KLHL27, KLHL42, KPNB1, KSR1, LCP1, LDLRAP1, LPP, LRP5, LRRC40, LSP1, LTBP1, LYRM2, MANEA, MED13, MGST2, MICAL2, MIS18BP1, MKLN1, MLF1, MMP24, MRPL48, MSLN, MT3, MTARC1, MTCL1, MXD3, MYH10, NAA30, NAT1, NCAPG, NDRG1, NDUFB11, NEFM, NFIA, NFKB1, NIPAL1, NRG1, NSUN4, NUP93, NXN, ODC1, OMD, OR10H1, OR1D5, OR4C12, OSBPL1A, OXLD1, P3H1, PAPSS1, PCOLCE, PDCD4, PDGFD, PDHA1, PDIA2, PES1, PGRMC1, PGRMC2, PHETA1, PHETA2, PI4K2B, PIK3CG, PKIG, PLAG1, PLAT, POLN, POU2F2, PPARG, PPP1CB, PPP4R3B, PRKACB, PROS1, PRR15, PSMA7, PSMC6, PSMD7, PSMD9, PTGS2, PTPRC, PTPRT, PTTG1, PUS7, RAB14, RABGAP1L, RASAL1, RBBP8, RBM3, RELB, RER1, RFC1, RGS19, RHOB, RITA1, ROBO1, RPF2, RPL19, RPS26, RPS8, RRM2B, S100A4, SAC3D1, SAP18, SCHIP1, SCML2, SCN4A, SDF4, SDHA, SERPINB1, SERPINE1, SETD6, SF3B5, SINHCAF, SIPA1L1, SIRT1, SLC11A2, SLC13A1, SLC15A3, SLC22A2, SLC25A12, SLC25A39, SLC36A4, SLC37A4, SLC38A10, SLC38A4, SLC4A3, SMAD4, SNRPG, SNX6, SPATA18, SPINT2, SPTBN1, SRPRA, SRRT, SSTR4, SSX1, STK17B, STOML2, SULF2, SUV39H2, SYDE1, SYNC, TAMALIN, TBC1D30, TDRD7, TENT2, TLE5, TMCC3, TMEM167A, TMEM38A, TOB2, TREM2, TRIM33, TSPYL4, TYR, UBAC1, UBE2S, UBXN8, UCK1, USP2, VASP, VIT, WDR62, WDR7, WFDC2, WFS1, WNT1, WNT6, XIAP, ZFAND6, ZFYVE28, ZHX3, ZMYND8, ZNF439, ZNF521, ZNF618, ZNF695, ZNF7

Column: ADVS-8-2101458-s006.xlsx-S_Table_8_1_TCGA-Unnamed_339
Caption: Supporting Table 8.1  Click here for additional data file
Genes (289): ABCA12, ABCE1, ABI2, ACOX1, ACSF2, ACYP1, ADCY10, ADM, ADRB1, AFF1, AGTR2, AKNA, ALOX5, ANGPTL1, ANKFY1, APOO, ARGLU1, ARL11, ARL8B, ARPC1B, ASAH1, ATP2A2, ATP6V0B, ATP6V1G2, B4GALT3, BAIAP2, BCL11B, BOK, BOP1, BRCA1, C10orf88, C8orf33, C9orf72, C9orf85, CALHM2, CAMKK2, CAPRIN1, CARD8, CBFB, CBL, CCDC3, CCL13, CCNB2, CCND3, CD1C, CD300C, CD3E, CD58, CDC25C, CENPK, CETN2, CHFR, CKS1B, CLEC3B, CMC2, COL1A2, CORO2A, COX20, COX8A, CYGB, CYP7A1, DAGLB, DCLRE1B, DENND1A, DHX30, DLAT, DLC1, DLGAP2, DLST, DNAJB2, DPP3, DSC2, DTL, DUOX2, DUSP6, EDN1, EGR1, EIF4A1, EIF4A3, ELF5, ENAH, EXOC3L2, EXOC5, EZR, FAM219A, FANCA, FGF3, FGFR1, FHIP2A, FIGNL1, FKBP1A, FMO3, FREM2, FTL, GATM, GBA2, GFPT1, GNGT1, GNMT, GPN1, GPN3, GPR132, GPX4, GPX8, GSDMC, GSK3B, GTF2A1, H2BC12, HBB, HCN3, HELLS, HEXB, HMGCR, HOXB2, HRAS, HSPA5, HSPB2, HTRA1, HYDIN, ICMT, IFNAR1, IGF2R, IL18RAP, ILDR1, IMMT, IRAK3, ITGB1, ITGB8, JAK2, JPT1, KCNA1, KCNK3, KDM5B, KIF5B, KRTCAP2, LRG1, LSM1, MBNL1, MCAM, MCM5, MED24, MFN2, MGP, MIB2, MKLN1, MMAA, MMP25, MN1, MNS1, MPI, MPZL3, MRPS15, MRPS33, MTERF3, MTHFD1, MUC5B, MX2, NCALD, NCEH1, NCOA4, NEK3, NMNAT3, NMRK2, NPAS2, NPBWR1, NR2F2, NSF, NUP43, NUP85, OAS1, OAZ3, OR1E1, OR4C12, OR4C3, OSBPL5, PAFAH1B3, PBX1, PCSK5, PCSK7, PDGFD, PEG10, PHLDB2, PIAS3, PIK3R3, PIP4K2A, PKIB, PKNOX2, PLEKHB2, PLK1, POLD3, POLM, POT1, PPWD1, PRKACG, PRKAR1A, PRKAR2B, PRPF18, PRR5L, PTPRC, RAB17, RABEPK, RAD18, RALY, RBBP8, RBPMS2, RCL1, RFC1, RFTN1, RHOJ, RMI2, RNASE2, RNASEK, RNF217, RNPS1, RPL11, RPS27, RSRC1, RUFY3, SACK1D, SCUBE1, SDE2, SEC11A, SECISBP2L, SH2D4B, SIAH2, SKAP1, SKIL, SLC14A1, SLC19A2, SLC25A20, SLC25A39, SLC35B1, SLC36A1, SLC6A1, SLC7A10, SMC2, SMURF1, SON, SOX1, SOX7, SPAG6, SPART, SPOP, SPTLC2, SSTR5, SURF2, SYNPO2, TARS1, TC2N, TCOF1, TFAP2C, TFPI2, TIMP2, TIPIN, TLR7, TM9SF1, TM9SF3, TMEM245, TNC, TRH, TRIB2, TRIO, TSPYL4, TSR1, TTC21A, TUBA1B, TUG1, TWF1, UBE2G1, UBE2L6, USP1, USP9X, VEGFB, VPS50, VSIG10, VSTM2B, VTI1B, VWA5A, WDR4, WFS1, WNT10A, XBP1, ZMAT3, ZNF207, ZNF233, ZNF24, ZNF254, ZNF302, ZNF605

Column: ADVS-8-2101458-s006.xlsx-S_Table_8_1_TCGA-Unnamed_340
Caption: Supporting Table 8.1  Click here for additional data file
Genes (290): AATF, ABCC1, ABR, ACOT13, ACSL1, ADCYAP1R1, ADGRF5, ADSS1, AFF1, AGR2, AHNAK2, AHR, AKT1S1, ALDOA, ANGPT4, ANKRD40, APCDD1, AREL1, ARHGEF16, ARID5B, ARPP21, ARSL, ATP13A4, ATP6V1G2, AURKA, BBS1, BCAP29, BCL11A, BCL2L11, BCS1L, BET1L, BHLHA9, BIK, BLTP1, BRS3, BTG1, C1S, C6orf132, CAPN1, CAST, CCBE1, CCNE1, CCNT2, CCPG1, CCSER2, CCT7, CD7, CD84, CDC123, CDC25A, CDC27, CDK13, CDK14, CDS1, CELSR1, CEP57, CEP76, CEP95, CHMP3, CLDN2, CLEC10A, CLEC4A, CNN2, COL16A1, COL3A1, COQ2, COX7A1, COX7B, CPNE3, CREBL2, CRISPLD2, CS, CSTF3, CYB5R2, CYP1B1, CYP4B1, DAB2IP, DACT1, DDA1, DESI2, DHCR7, DHTKD1, DHX35, DIAPH3, DKK1, DLGAP5, DNAJB4, DUSP14, EDN1, ELK4, ELOA, F2R, FADD, FAF1, FAM107B, FBXO5, FEN1, FERMT2, FGF5, FGFR3, FLI1, G6PC3, GABRB1, GBA3, GCLM, GGH, GIGYF2, GJB1, GLE1, GLYR1, GNGT2, GPC5, GPR3, GPR35, GREM1, GRIN2A, H2BC12L, H2BC14, HBA2, HENMT1, HMGCR, HMGCS1, HNRNPA1, HOMER3, HYLS1, IDH3B, IER2, IER3, IFI16, IFNAR2, IFNGR1, IKZF4, IL13RA2, IL15, IL6, INTS9, ITGA2, ITSN2, JAM3, JUN, KIF14, KISS1, KL, KMT5A, KNTC1, KRT19, LARP7, LPP, LRPAP1, LRRFIP2, MAP3K1, MCM3, MCM4, MCRIP1, MELK, MFAP1, MGST1, MINK1, MMP24, MMP26, MMP9, MRAP, MSH2, MYRIP, MYT1, NACC1, NASP, NHEJ1, NHLRC2, NKTR, NKX1-2, NLRP3, NR4A1, NRL, NUCLEOLIN, NUP58, OAT, OR1E2, OR1L1, OR51V1, OR8U3, PCSK9, PDP1, PFKFB4, PHC1, PIDD1, PIGR, PIK3AP1, PITPNB, PKP4, PLAUR, PLD5, PLEKHM1, PLPBP, PLPPR3, PPFIA1, PROCR, PRP4K, PRTFDC1, PSAP, PSMB4, PSMD10, PTPRS, RAB17, RAB3A, RAB40B, RAD51AP1, RAI14, RBBP4, RBL1, RDH10, RGS1, RHD, ROMO1, RPP40, RPS27A, RPS6KA1, RRP8, RUFY3, RUNX1, S100P, SAMD11, SCAI, SCML1, SCN7A, SDHD, SDR16C5, SEC24B, SELE, SEMA3A, SETMAR, SGCB, SIKE1, SKAP2, SLC15A1, SLC17A7, SLC25A30, SLC25A37, SLC25A47, SLC2A11, SLC46A3, SLC9A5, SLPI, SNAP29, SNRNP40, SOAT1, SOCS6, SORD, SPARCL1, SPATA6, SPC25, SPOP, SPTBN1, SRD5A3, SRSF4, SSRP1, STAT6, STIL, STXBP6, SYT7, TACC3, TBC1D4, TERF2IP, TGFBR2, TIMM10, TIPIN, TLE3, TMC5, TMEM101, TMEM158, TMEM205, TMEM69, UBC, USP14, USP46, VAT1L, VDAC1, VEGFA, VMA21, VWA5B2, WARS2, WNT1, WNT10B, WWC1, YPEL1, ZCCHC9, ZHX1, ZMYM1, ZNF195, ZNF548

Column: ADVS-8-2101458-s006.xlsx-S_Table_8_1_TCGA-Unnamed_341
Caption: Supporting Table 8.1  Click here for additional data file
Genes (284): ACSL3, ACYP1, ADGRG2, AK5, ALDH3A2, ALYREF, AMMECR1, ANGPT1, ANK1, ARL4C, ARMC9, ATF7IP, ATP2A3, ATP5F1E, ATP5MC2, AXL, BBX, BMP6, C1QBP, CACYBP, CAMK2B, CAPZA2, CCNF, CCR9, CD164L2, CD2BP2, CD83, CDC14A, CDK14, CDK2AP1, CDKL1, CDV3, CENPF, CEP78, CERS6, CETN1, CIP2A, CKS2, CLCNKB, CLDN1, CLDN11, CLEC4C, CNPY3, COA4, COA7, COL4A1, COL6A1, COQ8A, CORO1C, CPB1, CRADD, CREBZF, CST6, CSTPP1, CTPS1, CTSD, CXCL1, CXCL14, CYP4A11, DBR1, DCBLD1, DDHD2, DDX19B, DERL1, DKC1, DNAJB2, DNAJC3, DSN1, DSTN, EBP, ECI1, EGLN3, EHD2, EIF4E2, EMC8, EMCN, ENC1, ENPP6, EPHB6, ESR1, ESRP2, ESX1, ETV2, EZR, FCN3, FEN1, FH, FOSL2, FOXJ1, FRMD1, FUBP3, GK, GNAS, GNRH1, GOLGA5, GOLPH3L, GPCPD1, GUCY1A2, H1-5, H2AC25, HERPUD2, HEXB, HINT3, HLTF, HNF4G, HNRNPU, HOXC12, HSD17B4, HSD3B7, HTR1F, ID2, IFITM10, IFNB1, IFRD1, IFT122, IGHMBP2, IL6R, IPO4, IQGAP1, IRGM, KCNA4, KCNIP3, KCNN4, KIF15, L1CAM, L3MBTL3, LAMA3, LARGE1, LCE2B, LMO2, LRP3, LTBP3, LYSMD4, MAP3K20, MARCKSL1, MCM7, MEX3C, MGLL, MLYCD, MMP27, MPEG1, MRC1, MRPL13, MSH5, MTCH2, MTCL1, MTHFD2, MTIF3, MUC1, MUCL1, MYH11, MYO1E, NAXE, NCOA3, NCOA5, NEFL, NF1, NIPA1, NKX6-1, NNT, NONO, NR6A1, NRGN, NTRK1, NUMB, OAF, OR11A1, OR1G1, OR8D1, OR9G4, OXA1L, OXTR, PARD6B, PAXBP1, PCCB, PCSK6, PDCD2, PDE4D, PDK2, PEX11A, PFN1, PLAGL1, PLAT, PLPP3, PLXNA1, PLXNA4, PPP1R2, PPP1R9A, PRCP, PRODH, PSMD11, PSMD6, PTPN12, PTPN22, PTPRZ1, QKI, RAN, RBM8A, RCAN2, RGS6, RIN3, RMDN1, RNF130, ROPN1, ROPN1L, RPL12, RPS17, RPS19, RPS28, RRS1, RTN4, SAMD15, SAMD4B, SCD, SDC4, SDF2, SEC23A, SEH1L, SF3B5, SFXN2, SH2D5, SHFL, SIK1, SKIL, SLBP, SLC15A2, SLC16A2, SLC25A10, SLC27A2, SLC2A5, SLC2A9, SLC30A3, SLC4A3, SLC9D1, SMAGP, SMNDC1, SMS, SRPRA, SSH1, SSU72, ST14, STING1, SUB1, TAT, THOC5, TIMELESS, TIMM17B, TK2, TNFAIP1, TNFAIP3, TNFRSF21, TNFSF9, TRIB3, TRIM8, TSNAX, TSPAN5, TSPAN8, TYMS, UBA6, UBR2, UGGT2, UPK2, USP16, VAMP8, VASN, VCAN, VPS13D, WDR48, WNT10B, WNT11, WNT8A, WWP1, XCL2, XYLT1, YTHDC1, ZC3H12A, ZFTA, ZGRF1, ZMAT3, ZNF207, ZNF322, ZNF438, ZNF622, ZNF625

Column: ADVS-8-2101458-s006.xlsx-S_Table_8_1_TCGA-Unnamed_342
Caption: Supporting Table 8.1  Click here for additional data file
Genes (282): ACTG2, ADARB2, ADCY3, ADGRG2, AGRN, AKAP9, ALPL, ANP32A, APOBEC3G, APOC2, ARHGAP26, ARHGAP5, ARHGEF25, ARID4A, ARID4B, ARMCX2, ATIC, ATP5F1A, ATP6V0C, ATRX, BACE2, BEND3, BEX1, BMAL1, BNIP3, BPTF, BRWD3, BTAF1, BTG2, BUB3, CACYBP, CALM2, CAT, CC2D1A, CCBE1, CCK, CCN2, CCND2, CCNF, CCP110, CD99L2, CDH19, CDK18, CDK9, CENPT, CH25H, CHAC1, CHCHD10, CHST15, CIMAP1B, CLDN10, CLDN3, CLEC4D, COL11A1, COL6A2, COPB2, COX10, COX7A1, CRELD1, CRYBG3, CSNK2A1, CYP1B1, CYSTM1, DAD1, DAZAP2, DEAF1, DGCR2, DMRT3, DPYSL3, DUSP1, DUSP12, DUSP4, EAF2, EBP, EDNRB, EFHC2, EFHD2, EFNA3, ENAH, ENPEP, ESRP1, EZR, FAM216A, FBL, FEM1C, FKBP5, FLT3, FOXO4, FUS, FXYD3, GABRA1, GAGE4, GFRA1, GNLY, GNRH2, GOLGA4, GOSR1, GPC6, GSN, GSR, H2BC12L, H3-5, HECTD1, HIRIP3, HLA-DPA1, HMCES, HMGB2, HNRNPA0, HOXB6, HSPB8, IDH2, IFNA5, IFNG, IFNGR1, IFRD1, IL18, ITPKB, IVL, JAG1, JUN, KANSL2, KCNMA1, KCNQ3, KIAA1217, KLHL17, KLHL27, LANCL2, LMO2, LONP1, LRP8, LRRC47, LSM5, LTA4H, LXN, LZTS1, MAGEH1, MALL, MAMDC4, MAPRE3, MBOAT2, MCAM, MCMBP, MEGF9, MID1, MKKS, MMP13, MMP28, MOAP1, MPC2, MPST, MRPL16, MSH2, MT1E, NDUFS8, NEGR1, NFKBIA, NIP7, NPAT, NUBP1, ODAD1, OR3A3, OR5L1, OR8D2, OSBPL5, PAG1, PAGE1, PCYT2, PDGFC, PELI1, PEX16, PEX5, PGCKA1, PGGT1B, PHF3, PIK3C2A, PIK3R1, PKN2, PLEKHA2, PLIN3, POM121, PPP1R14A, PPP2R5C, PRDX3, PRG2, PSMD12, PTP4A1, PTPRZ1, PYM1, R3HDM2, RAB11FIP5, RABEP1, RASA1, RBM26, RBM3, RBM38, RECQL4, REL, RIPK2, RNF180, RNF4, RPL22, RPL38, RPS21, RPS29, RPTN, RSU1, RTF1, S100A10, SCD, SEC23B, SEC62, SELENBP1, SERBP1, SHISA2, SHPK, SIDT1, SKA2, SLAMF6, SLC12A4, SLC15A3, SLC16A1, SLC24A3, SLC25A20, SLC26A11, SLC26A2, SLC35E2B, SLC39A10, SLC6A17, SNN, SNRPE, SNX21, SPART, SPATS2L, SPDL1, SPTSSA, SRP19, SRSF3, STAB2, STOML2, STX12, TAC1, TBC1D15, TCIM, TEPSIN, THUMPD1, TLE2, TLN1, TMCC1, TMEM106C, TMEM121B, TMEM176B, TMEM40, TNK2, TOX, TPSG1, TRAF1, TRIM34, TRIP13, TRPC7, TSPAN13, TUBA1C, UBAP1, UBXN2B, UQCRC1, UTP25, VAX1, VPS4A, WARS1, WNT16, WWTR1, XPO1, YIPF6, YWHAB, ZBED6, ZBTB16, ZEB1, ZNF367, ZNF439, ZNF654, ZNF799, ZNHIT1, ZWINT
